Paper: PMC6071623
Gene lists read by software from the paper's tables and supplementary files (Rummagene). Names were converted to human gene symbols, whatever the organism studied; row order is not kept.

Column: cmar-10-2279.nxml--Tumor_types
Caption: study. The main characteristics of the 19 articles were extracted and are summarized in **Table 1**  Main characteristics of all studies included in the meta-analysisBCUSMTGliomasMeningiomasGCPCMCCNeuroblastomasGSTSACCNMEC
Genes (7): MCC GC MTM1 ASAH1 PC HPGDS QPCT
